Source: Rummagene, which extracts columns of genes from supplementary tables. Genes are given as human symbols even where the study used another organism, and not in the table's order.

Genes (16): ADAMDEC1 CD28 CD4 CD47 CD68 CD80 CD84 FCMR HPGD ITGAL ITM2A MS4A1 NCR3LG1 PSMB10 TAP1 TAP2
Column: cd-23-0559_supplementary_figures_s1-s5_suppsf1.pdf-2-HLA_E

Genes (26): CD274 CD276 CD38 CD86 CD8A CKMT2 CSF1R CTLA4 GZMA GZMK HAVCR2 HHLA2 ICOSLG IDO1 IGL ITGAM LAG3 LCK NT5E PDCD1 PDCD1LG2 STAT3 STING1 TIGIT VSIR VTCN1
Column: cd-23-0559_supplementary_figures_s1-s5_suppsf1.pdf-3-CD3E

Genes (5): APOL3 CD163 FOXP3 NKG7 STAT1
Column: cd-23-0559_supplementary_figures_s1-s5_suppsf1.pdf-4-MRC1

Paper: PMC10850948
